Paper: PMC12101853
Source: Rummagene, which extracts columns of genes from supplementary tables. Genes are given as human symbols even where the study used another organism, and not in the table's order.

Column: pone.0323708.s001.xlsx-GSE83148_P-Unnamed_0
Genes (554): ABCB11 ABHD17C ACTB ACTN4 ADA2 ADAMDEC1 ADAMTSL2 ADGRA2 ADGRE2 AEBP1 AGPAT1 AIM2 AKR1B10 AKT1 ALDH4A1 ALDH6A1 ALKAL2 AMPD3 ANK2 ANKRD22 AP2M1 APCDD1 APOBEC3B APOBEC3G ARHGAP9 ARHGEF3 ARMCX1 ARRB2 ARRDC3 ARSA ASPHD2 ASPM ATP6V0E2 ATXN7L3B AURKA B3GNT2 BACE2 BANF1 BAP1 BASP1 BBLN BCHE BCL11B BCL2A1 BHLHE41 BICC1 BLOC1S1 BMAL1 BMP2 BOK BRCC3 BRD2 BRD4 BTBD19 BUB1B C12orf75 C1QB C1QC C1orf216 C5AR1 C5orf24 C6orf136 C7 CACHD1 CALHM6 CAP1 CAPN2 CARM1 CBFB CCL18 CCL19 CCL2 CCL20 CCL21 CCL4 CCL5 CCL8 CCNB2 CCNE2 CCR2 CCR7 CD2 CD24 CD27 CD300LF CD38 CD3D CD48 CD52 CD53 CD69 CD72 CD8A CDC42EP1 CDC7 CDK1 CDK16 CDKN1A CDKN2C CDKN3 CENPE CENPK CENPT CENPU CFL1 CH25H CHCHD10 CHD8 CHST4 CHST9 CIDEB CISH CKAP4 CKS2 CLDN10 CLGN CLIC3 CLIC6 CLIP2 CMPK2 CNTN3 COL15A1 COL1A2 COL3A1 COL6A2 CORO1A COXFA4L3 CP CPPED1 CRIP1 CRTAM CRTC3 CRYAB CS CSF1R CSF2RB CSGALNACT1 CST3 CST7 CTSD CXCL10 CXCL11 CXCL6 CXCL8 CXCL9 CXCR4 DCDC2 DDB2 DKK3 DLGAP5 DNAJC7 DOCK11 DOCK8 DTL DUSP5 E2F7 E2F8 ECM1 EFEMP1 EGFR EGR1 EGR2 ELOVL7 EMB EMP3 ENPP2 ENPP5 ENPP7 EOMES EPB41L1 EPCAM EPDR1 EPHA3 ERAL1 ERI3 ERP27 EVI2A FABP4 FABP5 FAHD1 FAM169A FAM171B FAM3B FBLN5 FBXO32 FCAMR FCER1G FCMR FGD2 FGR FH FLOT2 FMNL2 FNDC1 FOS FOXQ1 FUT4 FXYD1 FXYD5 FZD6 FZD7 GAS6 GATC GBP4 GEM GGA1 GHDC GINS1 GLIS2 GNG12 GNMT GORASP1 GPBP1L1 GPC3 GPD1L GPNMB GPR160 GPR171 GPR18 GPR34 GPR65 GPR88 GPSM3 GPX3 GRHL2 GRINA GZMA GZMH GZMK HCK HCLS1 HDAC6 HEG1 HGS HLA-DMA HLA-DMB HLA-DPA1 HLA-DPB1 HMGN4 HMMR HOMER2 HPR HPSE HS3ST2 HS3ST3B1 ICAM1 ID4 IGFBP4 IGLL5 IGSF8 IL10RA IL12RB1 IL2RB IL2RG IL32 ILK INAVA INMT INTS6L INTS9 IRF2 ISLR ITGA4 ITGAL ITGB2 ITK ITM2A JAZF1 JUN JUP KCNJ16 KCNN2 KCTD1 KDELR3 KIAA0040 KIF20A KLC2 KLRB1 KNCN LAIR2 LAMP3 LBH LCP1 LENG8 LEPR LONRF2 LPAR1 LPAR5 LRP5 LRRC25 LRRC41 LTBP2 LUM LXN LY6E LY75 LY86 MAB21L2 MACROH2A2 MAFF MANEAL MAP2K2 MBOAT1 MCAM MCM10 MCM6 MDN1 MFAP4 MGP MICB MID1IP1 MLF2 MMD MMP15 MMP7 MORC4 MPZL1 MROH2A MS4A1 MSN MTCL1 MTHFD2 MTSS2 MX2 MYBL1 MYL9 MYOF MYOM1 MZT1 NAP1L3 NAV2 NCAM2 NCAPG NCEH1 NCKAP1L NCOR2 NEDD4L NEDD9 NEK2 NETO2 NFAT5 NHERF1 NKG7 NOC2L NOD2 NPNT NPR2 NPW NR1D2 NUCB1 NUSAP1 OAF OAS2 OAS3 OLFML3 ORAI1 OXCT1 P2RY13 P2RY14 P4HA1 PARVB PARVG PBK PBLD PCLAF PDE4B PDGFA PDGFD PEX19 PFKP PFN1 PGRMC2 PHF12 PHLDA1 PHYHIPL PITHD1 PLA1A PLA2G2A PLAUR PLD3 PLEK2 PLP2 PLPP4 PLTP PMAIP1 POGK POLR1E POR PPM1M PPP1R18 PPP1R9B PPP2R1A PRC1 PRKCB PRKCQ PRTFDC1 PTGDS PTOV1 PTPN18 PTPN22 PTPN6 PTPN9 PTPRCAP PTPRH PTTG1 PVRIG PYHIN1 R3HDM4 RAB11FIP4 RAB31 RAB38 RAD51AP1 RASGRP1 RASSF2 RASSF3 RBM42 RCAN2 RCSD1 RDH12 RFX5 RGCC RGMB RGS2 RGS4 RGS5 RHBDD2 RHOG RND3 RNF123 RNF125 RNF19B RNF220 RNF40 ROGDI RPRD2 RRM2 RUNX3 RUSF1 S100A11 S1PR3 SAMD9 SAMD9L SASH3 SCD5 SDAD1 SECTM1 SEL1L3 SELENON SELL SEMA4D SERPINE2 SETMAR SGK1 SGO2 SH2D1A SH3BGRL3 SIAH2 SIDT1 SIK1 SINHCAF SIRPG SLC12A2 SLC1A4 SLC24A3 SLC25A47 SLC27A3 SLC38A1 SLC38A10 SLC38A4 SLC6A12 SLFN11 SLFN12 SLFNL1 SMIM3 SMOC2 SOX9 SPATA18 SPATA20 SPINT1 SPRY1 SPRY4 SPTAN1 SSBP3 STAMBPL1 STAT4 STING1 STK17B STK39 STMN2 STX5 SULT1E1 SUOX TACC1 TAPT1 TCF19 TCIRG1 TEAD2 TFEC THBS2 THEMIS TIMP1 TIMP2 TLCD3A TLR7 TM6SF1 TMEM100 TMEM154 TMEM204 TMEM214 TMEM243 TMPO TMT1B TNFAIP1 TNFAIP3 TNFAIP8 TNFRSF21 TNFSF13B TNIK TOP2A TOX TP53 TPBG TPX2 TRAPPC1 TRAT1 TRIM22 TRIM28 TRIM69 TSKU TSPAN13 TTK TYMS UCP2 UHRF1 UQCRC1 USB1 USP21 VAMP2 VIPR1 VSIG10L VSIR WBP11 WBP2 XPNPEP2 YTHDF3 ZDHHC13 ZFP36 ZFPM2 ZIC1 ZNF275 ZNF527 ZNF580 ZNF738 ZWINT

Column: pone.0323708.s002.xlsx-GSE196822-id
Genes (2328): A3GALT2 AAK1 AASDH ABCA13 ABCA5 ABCB1 ABCC11 ABCD1 ABCD2 ABCE1 ABCG2 ABHD1 ABHD12B ABI2 ABLIM1 ABTB1 ACACB ACAD11 ACADSB ACKR3 ACKR5 ACOT11 ACOX2 ACSBG1 ACSL1 ACSS3 ACTA2 ACVR2A ACVR2B ACVRL1 ACYP1 ACYP2 ADAM12 ADAM23 ADAM28 ADAM8 ADAMTS10 ADAMTS17 ADAMTS2 ADAMTS4 ADAMTS6 ADARB1 ADAT2 ADCY4 ADCY6 ADGRE5 ADGRG2 ADGRG3 ADH5 ADHFE1 ADM ADNP2 ADO ADPRM ADRB2 AEBP2 AFF3 AFG1L AGK AGPAT2 AGRN AGTRAP AHNAK AHRR AHSP AICDA AIMP1 AJAP1 AK5 AK6 AKAP11 AKAP12 AKAP5 AKT3 ALAS2 ALDH1A2 ALDH7A1 ALG10B ALG13 ALK ALOX15 ALOX15B ALOX5 ALOX5AP ALPK3 ALPL ALS2CL AMER1 AMH AMIGO1 AMIGO2 AMMECR1 AMOT AMZ1 ANAPC1 ANAPC10 ANAPC4 ANGEL2 ANK1 ANK2 ANKAR ANKEF1 ANKMY2 ANKRA2 ANKRD2 ANKRD22 ANKRD23 ANKRD26 ANKRD36 ANKRD36B ANKRD36C ANKRD9 ANKS6 ANLN ANO7 ANPEP ANXA3 AOC1 AP1M2 AP1S2 AP3B2 AP4S1 AP5B1 APBA1 APBA2 APBB1 API5 APOBEC3B APOBR APOL1 APOL4 AQP1 AQP3 AREG ARG1 ARG2 ARGLU1 ARHGAP10 ARHGAP12 ARHGAP23 ARHGEF17 ARHGEF3 ARHGEF4 ARHGEF40 ARHGEF9 ARL1 ARL10 ARL14EP ARL4C ARMC1 ARMC12 ARMCX2 ARMCX5 ASAH2B ASB2 ASGR2 ASIC1 ASPDH ASPH ASPNAT ASPRV1 ASS1 ATAD1 ATF3 ATF7IP2 ATG4C ATG9B ATM ATP1B1 ATP1B2 ATP2A1 ATP2C2 ATP8B2 ATPAF1 ATR AUTS2 AXL AZIN2 AZU1 B3GLCT B3GNT4 B3GNT8 BACH2 BANK1 BATF2 BCAS4 BCKDHB BCL11A BCL11B BCL2 BCL2L15 BEND4 BEST2 BET1 BEX1 BEX2 BEX4 BICDL1 BICDL2 BIRC3 BIVM BLNK BMI1 BMX BNIP5 BOD1 BPGM BPHL BPI BRCA2 BRIP1 BRMS1L BSND BTBD19 BTLA BTNL3 C10orf105 C10orf143 C10orf95 C14orf132 C15orf61 C17orf100 C1QA C1QB C1QC C1QTNF12 C1QTNF3 C1orf116 C1orf21 C1orf226 C1orf74 C2 C20orf144 C2CD4D C5orf63 C7orf25 CA1 CA12 CA3 CA4 CA5B CA6 CAAP1 CABP1 CABP4 CACNA1F CACNA2D3 CACNA2D4 CACNB4 CACNG6 CACNG8 CALHM5 CAMK2D CAMK2N1 CAMK4 CAMKK1 CAMP CAMSAP2 CAND2 CAPN13 CAPNS2 CAPRIN2 CARMIL1 CARNS1 CASK CASP6 CAVIN1 CAVIN3 CBLB CBS CCDC136 CCDC14 CCDC141 CCDC180 CCDC188 CCDC191 CCDC194 CCDC25 CCDC43 CCDC50 CCDC66 CCDC88B CCDC91 CCL23 CCL28 CCNA1 CCND1 CCND2 CCNG1 CCNJL CCR5 CCR6 CCR7 CCR9 CCSER2 CD14 CD151 CD160 CD163 CD177 CD1A CD1C CD1E CD2 CD200 CD200R1 CD226 CD24 CD244 CD247 CD28 CD3D CD3E CD3G CD40LG CD5 CD52 CD63 CD84 CD8A CD8B CD8B2 CD96 CDA CDC14A CDC20 CDC23 CDC25A CDC42SE2 CDCA2 CDCA5 CDH1 CDHR3 CDK1 CDKN1A CDON CDT1 CEACAM1 CEACAM4 CEACAM6 CEACAM8 CEBPD CEBPE CELSR1 CENPA CENPE CENPV CEP126 CEP20 CEP290 CEP41 CEP68 CEP70 CEP78 CEPT1 CERKL CES1 CETP CFAP36 CFAP44 CFAP45 CFAP58 CFAP68 CFAP77 CFAP97 CFH CFL2 CFP CGREF1 CHD6 CHIC1 CHIT1 CHMP7 CHRFAM7A CHRNG CHST13 CILK1 CIMAP1B CITED4 CKAP4 CKLF-CMTM1 CLDN9 CLDND1 CLEC10A CLEC11A CLEC18A CLEC18B CLEC2D CLEC4E CLEC5A CLIC5 CLMP CLNK CLOCK CLRN1 CLTCL1 CLU CLYBL CMBL CMC1 CMC4 CMPK1 CMPK2 CMSS1 CMTM5 CMTM8 CMTR2 CNGA4 CNIH1 CNKSR2 CNN3 CNOT7 CNR2 CNTNAP1 CNTNAP2 CNTNAP3B COBLL1 COIL COL10A1 COL13A1 COL17A1 COL1A1 COL1A2 COL23A1 COL26A1 COL27A1 COL4A3 COL5A1 COL5A3 COL7A1 COL9A2 COLGALT2 COLQ COMMD3-BMI1 COQ10A COX11 CPE CPLANE1 CR1 CR1L CR2 CRACR2B CREB3L1 CREBL2 CRIM1 CRISP2 CRISP3 CRISPLD2 CROT CRTAM CRY1 CRYGS CRYZ CSDC2 CSF3R CST7 CTRC CTRL CTSD CTSG CTSO CUBN CUZD1 CWF19L2 CXCL16 CXCR6 CYBA CYGB CYP17A1 CYP19A1 CYP2R1 CYP2U1 CYP4V2 CYSLTR2 CYSTM1 CYYR1 DAAM2 DBH DCAF1 DCAF13 DCAF17 DCUN1D4 DCUN1D5 DDAH2 DDHD1 DDHD2 DDR2 DDX31 DEFA1 DEFA1B DEFA3 DEFA4 DEMA1 DENND11 DENR DEPDC1 DEPDC1B DEPDC7 DGKE DHFR2 DHRS13 DHRS3 DHRS9 DHX34 DHX58 DIMT1 DIPK1A DKK3 DLC1 DLG3 DMC1 DMRTC2 DNAAF10 DNAH10 DNAH14 DNAH2 DNAH6 DNAJC10 DNAJC16 DNAJC18 DNM1 DOC2B DOCK1 DOCK10 DOCK3 DOCK9 DOK3 DOK6 DPP4 DRC1 DRC2 DRC7 DRC8 DSEL DTHD1 DTWD1 DUS4L DUSP1 DUSP13B DUSP28 DYNC1I1 DYNC2H1 DYNLT2 DYNLT3 DYNLT5 DYRK2 DYRK3 DYRK4 DYSF DZANK1 DZIP1L DZIP3 E2F1 E2F5 E2F7 E2F8 EBAG9 EBF1 ECE1 ECHDC3 ECI2 ECM1 EDAR EDDM13 EEF1AKMT2 EEF2K EEIG1 EFCAB12 EFCAB13 EFCAB8 EFR3B EGF EGFL7 EGFR EIF2AK2 EIF2S3B EIF3E EIF4A2 EIF5A2 ELANE ELAPOR2 ELK4 ELOVL3 ELOVL4 ELP2 EMID1 EMILIN1 EML4 EML6 EMX1 ENPP1 ENPP3 ENPP5 EOMES EP400 EPB41L4B EPCAM EPHA4 EPHB2 EPHX2 EPSTI1 EPX ERFE ERG ERH ERMARD ERMP1 ERVH48-1 ERVW-1 ESAM ESF1 ESPL1 ESRP2 ESYT2 ETS1 ETV4 ETV7 EVL EXD2 EXOG EXOSC8 EXTL2 F12 F2RL2 FAAH2 FABP3 FAM117B FAM133B FAM162A FAM174B FAM209B FAM20A FAM227B FAM24B FAM3C FAM76A FANCC FAP FARP2 FASLG FASTKD1 FASTKD2 FAT3 FBLN2 FBLN5 FBXL22 FBXO21 FBXO25 FBXO32 FBXO39 FBXO4 FBXO40 FBXO6 FCAR FCER1A FCGBP FCGR1A FCMR FCRL1 FCRL2 FCRL3 FCRL6 FCRLA FDXACB1 FES FFAR2 FFAR3 FGF9 FGFBP2 FGFBP3 FGFR2 FGFR4 FHDC1 FHIT FIGN FITM2 FKBP5 FKBP9 FKTN FLG FLNB FLOT1 FLOT2 FLT1 FLT3 FMNL3 FNBP4 FNDC9 FOLR3 FOXC1 FOXD4L1 FOXH1 FOXJ1 FOXO1 FOXP1 FRA10AC1 FSIP2 FSTL3 FUT7 FXYD7 FZD2 FZD5 FZD9 G0S2 G6PD GAA GABRR2 GADD45A GADD45B GADD45G GAL3ST4 GALK1 GALNT12 GALNT14 GARNL3 GARRE1 GAS2L1 GAS7 GATA3 GATM GBA1 GBP1 GBP6 GCC2 GCFC2 GCKR GCNT4 GCSAM GDF11 GDF15 GEMIN6 GFPT2 GIMAP5 GIMAP7 GINS2 GJA4 GLCCI1 GLDN GLMN GLO1 GLOD4 GLS2 GLT1D1 GMPR GNPDA2 GNRH1 GOLGA6L9 GOLGA8A GOLGA8B GOLGA8O GOLGA8Q GOLM1 GP1BB GP9 GPA33 GPATCH11 GPATCH2 GPER1 GPHRA GPR135 GPR171 GPR174 GPR18 GPR183 GPR19 GPR42 GPR55 GPR82 GPR84 GPRASP1 GPRASP2 GPRASP3 GPRC5C GPRIN3 GPX7 GRAMD1A GRAMD2B GRAPL GRB10 GREP1 GRHL2 GRINA GRN GRPEL2 GRTP1 GSDMB GSDME GSN GSPT2 GSTA4 GSTM3 GTF2H2 GTPBP8 GYG1 GYPA GYPB GZMA GZMK H1-6 H2AC13 H2AC17 H2AC20 H2AC8 H2BC17 H2BC5 H2BC7 H2BC8 H2BC9 H3-5 H4C8 HABP4 HACD2 HACD3 HACL1 HAS1 HAUS1 HBD HBE1 HBM HBQ1 HDAC9 HDDC2 HDHD2 HDX HEATR9 HEG1 HELQ HELZ2 HEMGN HEMK2 HEPACAM2 HERC2 HERC5 HERC6 HGF HHAT HHATL HIBADH HILPDA HIVEP2 HIVEP3 HJURP HK3 HKDC1 HLA-C HLA-DOA HLA-DPB1 HLA-DQA2 HLF HLX HMGN3 HMMR HNRNPA1L3 HNRNPH1 HOMER3 HOPX HOXA10 HOXA9 HOXB3 HP HPCAL4 HPD HPGD HPN HRH2 HROB HSF2 HSF5 HSPA14 HSPA1A HSPA1B HSPA2 HSPA6 HTD2 HTRA3 HYKK ICA1 ICE1 ICE2 ID1 ID3 IER3IP1 IFFO2 IFI27 IFI35 IFI44 IFI44L IFI6 IFIT1 IFIT1B IFIT2 IFIT3 IFITM1 IFITM10 IFITM2 IFITM3 IFNG IFT25 IFT38 IFT88 IGF2BP3 IGFBP2 IGFBP3 IGIP IHO1 IKZF2 IKZF3 IL10 IL11RA IL18R1 IL18RAP IL1R1 IL1R2 IL1RN IL24 IL34 IL5RA IL7R IMMP1L IMMP2L INAFM1 INHBA INHBB INO80D INPP4B INPP5F INSC INSL3 INTS6L IQCB1 IQCK IQGAP3 IQSEC3 IRAK3 IRF2BPL IRF7 IRS2 ISG15 ITGA2B ITGA6 ITGA7 ITGA9 ITGAM ITK ITLN2 ITM2A ITPK1 ITPR3 JAKMIP2 JCAD JDP2 JHY JMY JUP KAT14 KAT6B KCNA3 KCNB1 KCNC4 KCND1 KCNE1 KCNE5 KCNG2 KCNH2 KCNH3 KCNH8 KCNIP2 KCNK5 KCNMA1 KCNN3 KCNQ5 KCTD14 KCTD6 KCTD7 KDM4D KDSR KIAA1143 KIAA1671 KICS2 KIF15 KIF18B KIF19 KIF20A KIF21A KIF3A KIF5C KIFC1 KIFC3 KL KLF12 KLF14 KLHDC1 KLHDC8A KLHDC8B KLHL13 KLHL20 KLHL29 KLHL3 KLHL42 KLRB1 KLRC1 KLRC2 KLRC3 KLRC4 KLRD1 KLRF1 KLRG1 KLRK1 KMO KMT2A KPNA5 KRABD4 KRABD5 KREMEN1 KRIT1 KRTAP5-2 L3MBTL1 LAMC1 LANCL1 LAX1 LBH LCN2 LDAH LDHB LEF1 LEPR LETMD1 LGALS3BP LGALS9C LGALSL LHFPL6 LHX1 LIAS LILRA5 LILRA6 LILRB3 LILRB5 LIMA1 LIN52 LINGO3 LIPM LIPT1 LMO7 LMTK1 LOC102723475 LOC102723553 LOC107983987 LOC122539214 LOC124904411 LOC400499 LOXHD1 LOXL1 LPAR2 LPL LPO LRBA LRFN1 LRG1 LRIG1 LRP10 LRP2BP LRP3 LRP8 LRPPRC LRRC1 LRRC2 LRRC39 LRRC69 LRRC70 LRRN1 LRRN3 LSM5 LTB4R LTF LY6E LY6G6C LY6G6F LY6G6F-LY6G6D LY9 LYPD2 LYPLAL1 LYRM2 LYRM7 LYVE1 LZTS3 MAB21L3 MACIR MADCAM1 MAF MAFG MAGEE1 MAGEH1 MAGEL2 MAK16 MAL MALT1 MAMSTR MAN1C1 MAN2A2 MANSC1 MAOA MAOB MAP1A MAP1S MAP3K9 MAP9 MAPK8 MAPKAPK5 MARCO MB21D2 MBIP MBOAT7 MCAM MCEMP1 MCPH1 MCUB MDFIC MDK MDN1 MED1 MEF2C MEFV MET METAP1 METAP1D METTL14 METTL15 METTL18 METTL2A METTL8 MEX3C MFSD8 MGA MGAM MGAM2 MGAT4A MGLL MICAL3 MICALL2 MID2 MIIP MINAR1 MIPEP MIS12 MISO1 MISP3 MIX23 MKI67 MLLT3 MMAA MMP19 MMP2 MMP25 MMP28 MMP8 MMP9 MMRN1 MNAT1 MOCS2 MORC4 MORN3 MOSMO MPHOSPH9 MPIG6B MPO MPRIP MREG MRFAP1L1 MRFAP1L2 MROH6 MRPL39 MRPL45 MRPL47 MRPL48 MRPL50 MRPS31 MRPS35 MRS2 MRTFB MS4A1 MS4A3 MS4A4A MSANTD2 MSANTD3 MSI2 MSRB1 MSRB2 MSRB3 MT2A MTA3 MTAP MTARC1 MTERF1 MTERF2 MTERF3 MTERF4 MTFR1 MTMR7 MTR MTRES1 MTRFR MTX3 MUC6 MX1 MX2 MXD3 MXRA8 MYBL1 MYBPC3 MYBPH MYCBP2 MYCL MYL9 MYO10 MYO3B MYO6 MYO7A MYO7B MYO9A MYOZ3 N4BP3 NAA16 NAA30 NAA35 NADK NAE1 NAP1L1 NAP1L3 NAPA NAPEPLD NAPRT NARS2 NATD1 NAV3 NBEAL1 NBEAL2 NBPF1 NBPF11 NBPF15 NBPF20 NCALD NCAM1 NCBP2 NCF1 NCF4 NCK1 NDC1 NDFIP2 NDRG2 NDUFAF4 NDUFB5 NDUFS4 NEBL NECTIN2 NEK1 NELL2 NEMP1 NFAM1 NFATC2 NFE2 NFE2L3 NFIB NHLH1 NIF3L1 NIFK NIPA1 NLRC3 NLRC4 NLRP12 NLRP6 NLRP7 NLRX1 NMNAT2 NMT2 NNMT NOG NOL11 NOL8 NOS1AP NOTCH3 NPAS2 NPAT NPIPA3 NPIPB11 NPM1 NPTXR NQO2 NR1D2 NR2C1 NR2E3 NR3C2 NRCAM NRIP2 NRN1 NSA2 NSG1 NSG2 NSMCE4A NSUN6 NT5DC4 NT5E NTN4 NTNG2 NTSR1 NUBPL NUCKS1 NUDT11 NUDT7 NUP54 NUPR1 NVL NXF3 NXNL2 NYNRIN OARD1 OAS1 OAS2 OAS3 OASL OAZ3 OBI1 OBSCN OCIAD2 ODF2L OLAH OLFM2 OLFM4 OLIG1 OLIG2 OLR1 OPLAH OPRL1 OR2B2 OR5K2 OR9A4 ORC5 ORC6 ORM1 ORM2 ORMDL1 OSBP2 OSBPL10 OSBPL3 OSBPL6 OSCAR OSCP1 OSGEPL1 OSM OTOF OTUB2 OTUD3 OTUD4 OTUD7A OTUD7B OVGP1 OXCT1 OXNAD1 P2RX1 P2RY10 P4HA2 PABIR2 PABPC3 PACRGL PADI4 PAFAH2 PAIP2B PALS2 PANX2 PAQR6 PAQR8 PAQR9 PARM1 PARP10 PARP15 PARVA PASK PATJ PBX4 PCBP3 PCCA PCDH17 PCDH9 PCLO PCNX2 PCOLCE2 PCSK9 PCYOX1L PDCD4 PDE2A PDE6B PDE6H PDE7A PDE7B PDGFD PDLIM7 PDXP PEAK3 PEAR1 PEBP1 PER1 PER3 PEX11G PF4V1 PFKFB2 PFKFB3 PFKFB4 PFN2 PGAM2 PGBD1 PGD PGLYRP1 PGM3 PGRMC2 PHC1 PHC2 PHLDB2 PI16 PID1 PIERCE2 PIGH PIGL PIGP PIK3C2B PIK3R1 PIK3R3 PIR PIWIL4 PKD1L3 PKIA PKN3 PKP2 PLA2G7 PLAAT5 PLAG1 PLAU PLCB1 PLCE1 PLCG1 PLEKHA1 PLEKHA5 PLEKHA7 PLEKHB1 PLEKHH3 PLG PLGLB2 PLIN3 PLIN4 PLIN5 PLK1 PLOD1 PLOD2 PLPP1 PLPP3 PLPP5 PLPP6 PLPPR3 PLS3 PLSCR1 PLSCR2 PLTP PLXDC1 PLXNA4 PLXNB3 PMEPA1 PML PMP22 PMS1 PNMA5 PNMT PNPLA1 PNPLA4 PNRC2 POGLUT1 POGLUT3 POLR1B POLR1E POLR1F POPDC2 POR POU6F1 PPARA PPARG PPIAL4G PPIAL4H PPIL1 PPIL3 PPIP5K1 PPP1R16B PPP3CC PPWD1 PRAG1 PRAM1 PRCD PREPL PRG2 PRICKLE1 PRIMPOL PRKACB PRKCA PRKCH PRKCQ PRKRA PRKX PRL PRNP PROM2 PROSER2 PROX2 PRPF39 PRR4 PRRG4 PRRT4 PRSS23 PRSS36 PRSS41 PRTN3 PRUNE2 PRXL2A PSIP1 PSMG4 PTCD3 PTCH1 PTCRA PTGDR PTGDR2 PTGES PTGFR PTGR1 PTPN13 PTPN4 PTPN5 PTPRF PTPRM PTPRS PTX3 PUM3 PURA PYCARD PYCR1 PYGL PYGM PYHIN1 QRSL1 QSOX1 RAB13 RAB15 RAB19 RAB20 RAB28 RAB30 RAB36 RAB40B RAB42 RAB6B RAB9B RABGGTB RAD1 RAD17 RAD18 RADIL RADX RAI2 RALGAPA1 RAMACL RAP1GAP RAPSN RASGRF2 RASGRP1 RBAK RBBP9 RBIS RBM26 RBP3 RBP4 RBPMS RCAN3 RCN3 RCVRN RDH14 RECK REEP2 REG4 REM2 RETN REXO5 RFTN1 RFX2 RFX7 RGL3 RGL4 RGMA RGMB RGPD6 RGS16 RHAG RHCE RHOG RHOH RHPN2 RIC3 RIC8B RIMKLA RIMKLB RIN1 RIOK2 RIOX2 RMP64 RNASE1 RNASE2 RNASE3 RNF125 RNF208 RNF227 RNGTT ROPN1L RORA ROS1 RP1L1 RP9 RPAP2 RPF1 RPF2 RPGRIP1L RPH3A RPH3AL RPL10A RPL12 RPL14 RPL19 RPL22 RPL23A RPL24 RPL26 RPL27A RPL30 RPL32 RPL35A RPL37 RPL37A RPL38 RPL39 RPL4 RPL5 RPL6 RPL9 RPS12 RPS13 RPS17 RPS18 RPS20 RPS23 RPS25 RPS27 RPS27A RPS29 RPS4X RPS6 RPS6KA6 RPS8 RPUSD4 RRAS2 RRN3 RRP15 RSAD2 RSPH14 RSPH9 RTKN2 RTN2 RTP4 RUFY4 RUNDC3A RWDD2A RYK RYR2 S100A12 S100A8 S100A9 S100P S1PR1 S1PR4 SACK1A SALL2 SAMD10 SAMD14 SAMD3 SAP25 SAP30 SAPCD2 SARDH SAXO2 SBDS SBNO2 SCAI SCARA5 SCART1 SCD5 SCGB3A1 SCN10A SCN1B SCN2B SCN4B SCN5A SCRG1 SDC3 SDCBP2 SDK1 SDK2 SDR42E1 SEC14L5 SECTM1 SELP SEMA3B SEMA4A SEMA6B SEPTIN11 SEPTIN4 SEPTIN5 SEPTIN6 SEPTIN8 SERF1A SERHL2 SERINC2 SERINC5 SERPINA1 SERPINB10 SERPINE1 SERPING1 SERPINH1 SESN1 SET SETBP1 SETD6 SETDB2 SEZ6L SFMBT1 SFMBT2 SFN SFTPD SFXN2 SGCB SGCD SGCE SGK1 SH2D1A SH2D4A SH3PXD2A SH3PXD2B SH3RF2 SH3YL1 SHF SHISA7 SHKBP1 SHROOM2 SHROOM3 SHROOM4 SIAH2 SIGLEC1 SIGLEC11 SIGLEC12 SIGLEC14 SIGLEC8 SINHCAF SIPA1L2 SIRPG SKAP1 SKIC3 SLAIN1 SLAMF1 SLAMF6 SLC11A1 SLC12A1 SLC14A1 SLC16A10 SLC16A3 SLC18A1 SLC1A3 SLC20A2 SLC22A13 SLC22A14 SLC22A31 SLC22A4 SLC24A1 SLC24A3 SLC25A17 SLC25A18 SLC25A26 SLC25A34 SLC26A6 SLC26A8 SLC27A2 SLC28A3 SLC2A11 SLC2A3 SLC2A5 SLC30A4 SLC35B4 SLC35D1 SLC38A1 SLC38A6 SLC39A10 SLC4A10 SLC4A4 SLC4A7 SLC4A8 SLC4A9 SLC5A10 SLC5A3 SLC5A9 SLC66A2 SLC66A3 SLC67A1 SLC7A10 SLC7A6 SLC9A5 SLCO2B1 SLCO4A1 SLFN12L SLIT1 SLITRK1 SLPI SMAD3 SMAD9 SMAP2 SMARCAD1 SMARCD3 SMIM1 SMIM10 SMIM10L2A SMIM30 SMIM34 SMKR1 SMPD3 SMPDL3B SMTN SMTNL1 SNED1 SNRPA1 SNURF SNX25 SOCS2 SOCS3 SOCS7 SOFU1 SORCS2 SORT1 SOX6 SP4 SPACDR SPAG16 SPAG4 SPATA2L SPATA7 SPATC1 SPATS2L SPC25 SPDYE16 SPDYE3 SPEF2 SPI1 SPICE1 SPIN2B SPIN3 SPMIP4 SPNS2 SPON1 SPRED1 SPTA1 SPTB SPTLC3 SPTSSB SQOR SRGAP1 SRGAP3 SRSF7 SS18L2 SSBP2 ST6GAL1 ST6GALNAC1 ST6GALNAC3 ST8SIA1 ST8SIA5 STAB2 STAMBPL1 STARD9 STAT4 STBD1 STK32B STOM STOX2 STPG4 STRBP STX1B STXBP1 STXBP2 SUCNR1 SULT1A2 SULT1A4 SUN1 SUPT3H SUSD4 SYN2 SYNE2 SYNGAP1 SYNJ2BP SYNJ2BP-COX16 SYNPO SYT17 SYTL2 TACSTD2 TAF4B TAMM41 TAP1 TARBP1 TARM1 TARS3 TAS2R4 TASP1 TBC1D4 TBC1D8 TBKBP1 TC2N TCEAL1 TCEAL2 TCEAL8 TCF12 TCF7 TCIRG1 TCN1 TCN2 TDRD3 TDRD9 TEAD2 TEF TERT TESPA1 TFEB TFPI TGFB1 TGFB3 TGFBR3 TGM2 THBS1 THEM4 THEMIS THNSL1 THUMPD1 THUMPD2 TIAM1 TICRR TIFAB TIGD2 TIGIT TIMCC TIMM10 TIMM10B TIMM21 TIMM9 TIMP1 TIMP3 TIMP4 TINCR TIPE3 TK1 TLCD4 TLE2 TLN1 TLR2 TLR3 TLR5 TMC4 TMC5 TMCC2 TMEM116 TMEM119 TMEM128 TMEM132D TMEM140 TMEM14A TMEM150B TMEM151B TMEM156 TMEM181 TMEM204 TMEM217 TMEM242 TMEM243 TMEM253 TMEM263 TMEM267 TMEM38A TMEM38B TMEM42 TMEM45A TMEM50B TMEM52B TMEM54 TMEM88 TMEM8B TMEM91 TMEM98 TMIGD3 TMT1B TMTC4 TNFAIP6 TNFRSF12A TNFRSF13C TNIK TNIP3 TNK1 TNNT3 TNRC6C TOM1 TOMM20 TOMM5 TOMM70 TOX TP53I11 TP53I3 TPD52 TPD52L1 TPP2 TPRG1 TPRKB TPST1 TPX2 TRABD2A TRAF1 TRAF5 TREML1 TREML4 TRIAP1 TRIB2 TRIM44 TRIM6 TRIP13 TRIT1 TRMT10C TRMT13 TRPC1 TRPM2 TRPV5 TSEN15 TSEN2 TSHZ1 TSLIG3B TSPAN13 TSPAN9 TSPEAR TSPO TSPO2 TSPY10 TSTD2 TTC12 TTC13 TTC19 TTC24 TTC27 TTC3 TTC34 TTC39B TTC9 TTN TUB TUBE1 TUBGCP5 TULP4 TUNAR TVP23C TWIST2 TXK TXLNG TYMP TYMS TYW1B TYW3 UBA2 UBE2C UBE2Q2 UBE3A UBE3D UBTD1 UCHL3 UFM1 UFSP2 UGT3A2 UNC13D UNC5A UNC93B1 UPK3B UPP1 UQCC6 URB1 URB2 URGCP-MRPS24 URI1 USP13 USP16 USP18 USP45 UTP15 UTP25 VAMP5 VANGL2 VAX1 VCAM1 VEZT VNN1 VPS13A VPS9D1 VSIG1 VSIG10L VSIG4 VSIG8 VSIR VWA7 VXN WBP2NL WDCP WDR19 WDR27 WDR43 WDR7 WDR75 WDR89 WFDC1 WFIKKN1 WIPF3 WNT10B WNT11 WRN WWP1 XAF1 XCL1 XCL2 XIRP2 XK XPA XPNPEP2 XPO4 XRCC2 YAE1 YOD1 YPEL1 ZBED2 ZBED3 ZBED5 ZBED8L ZBP1 ZBTB1 ZBTB10 ZBTB12 ZBTB14 ZBTB16 ZBTB25 ZBTB26 ZBTB39 ZBTB40 ZBTB46 ZBTB5 ZBTB8A ZC4H2 ZCCHC18 ZCCHC4 ZDHHC1 ZDHHC11B ZDHHC12 ZDHHC14 ZDHHC19 ZDHHC21 ZDHHC23 ZFAND1 ZFP1 ZFP14 ZFP28 ZFP3 ZFP30 ZFP36L2 ZFP37 ZFP62 ZFP82 ZFP90 ZFPM2 ZHX3 ZKSCAN8 ZMAT4 ZMYND11 ZNF10 ZNF121 ZNF132 ZNF138 ZNF14 ZNF140 ZNF141 ZNF146 ZNF165 ZNF17 ZNF181 ZNF195 ZNF211 ZNF22 ZNF226 ZNF234 ZNF235 ZNF239 ZNF248 ZNF256 ZNF26 ZNF260 ZNF266 ZNF268 ZNF275 ZNF283 ZNF284 ZNF286A ZNF287 ZNF30 ZNF302 ZNF304 ZNF32 ZNF320 ZNF329 ZNF337 ZNF33B ZNF345 ZNF347 ZNF354B ZNF365 ZNF382 ZNF383 ZNF385D ZNF41 ZNF416 ZNF419 ZNF420 ZNF439 ZNF467 ZNF470 ZNF480 ZNF491 ZNF501 ZNF502 ZNF503 ZNF507 ZNF512 ZNF514 ZNF518B ZNF525 ZNF528 ZNF529 ZNF530 ZNF540 ZNF544 ZNF546 ZNF547 ZNF548 ZNF549 ZNF550 ZNF551 ZNF558 ZNF559 ZNF563 ZNF566 ZNF568 ZNF571 ZNF572 ZNF582 ZNF583 ZNF585A ZNF585B ZNF595 ZNF596 ZNF600 ZNF605 ZNF606 ZNF607 ZNF608 ZNF616 ZNF624 ZNF639 ZNF649 ZNF662 ZNF664 ZNF665 ZNF667 ZNF670 ZNF675 ZNF678 ZNF69 ZNF695 ZNF724 ZNF75A ZNF75D ZNF766 ZNF771 ZNF780B ZNF787 ZNF790 ZNF792 ZNF793 ZNF80 ZNF805 ZNF813 ZNF816 ZNF823 ZNF827 ZNF83 ZNF831 ZNF835 ZNF836 ZNF84 ZNF85 ZNF850 ZNF853 ZNF860 ZNF875 ZNF879 ZNF880 ZNF891 ZNF92 ZNHIT6 ZSCAN12 ZSCAN2 ZSCAN26 ZSWIM5 ZW10 ZXDB ZYX ZZZ3

Column: pone.0323708.s003.xlsx-Supplementary_Table_3-RNF125
Genes (101): ANK2 ANKRD22 APOBEC3B ARHGEF3 BCL11B BTBD19 C1QB C1QC CCR7 CD2 CD24 CD3D CD52 CD8A CDK1 CDKN1A CENPE CKAP4 CMPK2 COL1A2 CRTAM CST7 CTSD DKK3 E2F7 E2F8 ECM1 EGFR ENPP5 EOMES EPCAM FBLN5 FBXO32 FLOT2 GPR171 GPR18 GRHL2 GRINA GZMA GZMK HEG1 HLA-DPB1 HMMR ITK ITM2A JUP KIF20A KLRB1 LBH LEPR LY6E MCAM MDN1 MORC4 MS4A1 MX2 MYBL1 MYL9 NAP1L3 NCOR2 NR1D2 OAS2 OAS3 OXCT1 PDGFD PGRMC2 PLTP POLR1E POR PRKCQ PYHIN1 RASGRP1 RGMB RHOG SCD5 SECTM1 SGK1 SH2D1A SIAH2 SINHCAF SIRPG SLC24A3 SLC38A1 STAMBPL1 STAT4 TCIRG1 TEAD2 THEMIS TIMP1 TMEM204 TMEM243 TMT1B TNIK TOX TPX2 TSPAN13 TYMS VSIG10L XPNPEP2 ZFPM2 ZNF275
